Paper: PMC11637729
Gene lists read by software from the paper's tables and supplementary files (Rummagene). Names were converted to human gene symbols, whatever the organism studied; row order is not kept.

Column: BJH-205-2450-s001.docx-0-ABCA12
Genes (85): ERG, ADRA2A, ARHGAP6, BTBD9, DNM2, AP3S1, DNM1L, ABCG8, CTTN, VIPAS39, DNAH11, ANKRD18A, ARHGDIA, FGR, BLOC1S4, CYCS, ADORA2B, ANKRD12, ARHGAP32, PROSER3, ARHGEF3, CLEC1B, F2R, DNM3, ADCY3, AK3, ACSL4, F2RL3, AP3M1, EPHB1, ABCC4, FERMT1, FHOD1, ETV6, FCER1G, FRMPD1, FGD3, FARP2, ARHGAP1, ANKRD33, ASPN, ANKRD18B, ADCY7, DIAPH2, APC, ARRB1, CD226, FYN, MPIG6B, ARHGDIB, FMNL3, BMP4, DAAM1, ADCY6, ARHGEF12, DIAPH1, ABCG5, AP3D1, BET1L, ACVRL1, EFNB1, BLOC1S2, AKT1, EXOC1, BCL2L1, FLII, ALOX12, GRK2, DIAPH3, FMNL1, ABCB4, ACTN1, FYB1, FLI1, BAK1, CLEC4F, EPHA4, DDX41, ANKRD26, BLOC1S1, CSK, FANCD2, ARHGAP17, ADRA2B, AKT2

Column: BJH-205-2450-s001.docx-0-GATA2
Genes (85): NAPG, NSF, MAP2K4, GRB2, ITGA5, BLOC1S5, MYO5A, MYLK, USF3, LY6G6F, GP1BB, NFE2, ITPR1, GDI2, MYH9, MECOM, MAP2K2, GNG5, LRG1, GNAI2, MAP3K9, GNAQ, MUC16, GNA13, NIPSNAP3A, GP5, GUCY1A1, CHD3, MAPK13, GP9, HOOK3, GNAI1, MRTFA, ITGB3, LYN, GNG12, LPAR1, P2RX1, BLTP1, HOXA11, MYO3A, MYLK2, MAPK14, GFI1B, LAIR1, MYO18B, GNB3, MYO5B, GP1BA, MRPS34, GNB2, MAPK8, ITGB1, GNAZ, GNA12, GNG13, MMP17, GFI1, NOX1, GRK5, MYB, NBEAL2, NAPA, NBEA, MYH10, HPS1, GRK6, GRAP2, NRG3, MNX1, MYH13, MPL, GNG11, GUCY1B1, NXF1, MLH1, GNE, MUC2, MLPH, INPP5D, MYL9, ITGA2B, MAPK1, LTBP1, HTR2A

Column: BJH-205-2450-s001.docx-0-P2RY1
Genes (86): PRKG1, RAP1GDS1, RAB27A, SERPINE2, PTPN7, PIK3CB, PPP1CB, RAB38, PLA2G4C, PRKD1, RAP1GAP2, SELP, RAC1, PHOX2A, PTPN18, RBM8A, PRKACA, PDZK1, RAP1GAP, PRKACG, SCAMP5, RAF1, PTPN12, SCAMP2, PRKCB, RGS9, PRKCQ, PDE2A, PIK3R3, BLOC1S6, SLC35D3, PRKCD, PLCG2, RPL15, PPP1CA, RAI1, PRKAR2A, PTPRJ, PTPN2, PLCB3, PTEN, RHOC, PEAR1, PTPN1, SCFD1, PPP1R2, PRKG2, ROCK1, PDE4D, PADI2, PGM3, PPP1R12A, PTPRA, PPP1R12C, PECAM1, PPP1R14A, PIK3CA, PRKACB, RAB4A, RAB27B, PDE3A, SIRPA, PTPN9, RHOA, PIK3R1, PDPK1, PRKCA, PTGIR, RHOF, PTK2, RGS19, PPP1CC, RGS20, ROCK2, RABGGTA, NHERF4, P2RY13, PDE5A, PTPRC, RAP1B, PLCB2, PTGS1, RGS10, PTPN6, PIK3R5, RGS18

Column: BJH-205-2450-s001.docx-0-SLC9A3R1
Genes (83): TAL1, STX6, CHEK2, TLN1, SLFN14, VAMP3, ATM, CDAN1, SRC, TAOK1, STX12, THPO, TEC, STOM, STXBP3, NHERF2, MLH1, VAV2, UNC13B, STXBP1, SNAPIN, PMS2, VAMP2, STX7, SNAP23, TTF2, STX4, SUZ12, GSKIP, VPS11, TREML1, SYTL4, VPS18, RECQL4, SNAP29, STX2, MSH2, SYK, SMAD6, TPM1, VPS52, TRPM7, BLM, VPS39, VPS16, SKIC3, TPM4, TGFBR3, VAMP8, VAMP7, STXBP4, VAV1, MSH6, TUBB1, SYTL3, UNC13A, VPS8, STXBP6, CFAP251, SLC25A38, STXBP5L, SNAP25, EPCAM, VAV3, CEBPA, RBBP6, SNX1, PAX5, TMCC2, STIM1, ATG2B, TLR2, DDX41, SMAD1, VPS41, VPS4B, HAX1, TUBA3C, TRAF4, SRA1, VWF, SRF, NF1

Column: BJH-205-2450-s001.docx-0-RPL23
Genes (87): DHFR, ACAT1, MTHFR, CLCN7, ADH5, F8, CFHR1, COG4, PROC, F11, AFG2A, ABCC6, CTNNBL1, F9, ARPC1B, RPS27A, RPS15, DGUOK, ALG12, ARHGAP31, CFHR3, CIITA, DGKE, CDC42, BTNL2, BANK1, CD46, CFH, BCR, ALG8, ANKRD11, CD81, AGK, BLK, COL4A5, ASAH1, CD40LG, ACAD9, CR2, F2, ADA2, CD19, CFI, CASP10, ABCA1, CALR, DCLRE1C, CFB, ARVCF, ATRX, COMT, RPL36, F5, C4A, C3, SRP72, DLL4, SLC25A38, CD109, ARHGEF1, AMN, CORIN, ACP5, ADAR, ADA, ATP7B, CTLA4, ABCD4, CISD2, ASXL1, C4B, DEF6, STN1, BRAF, CD55, COG6, ATP6AP1, ATP6V1B2, CLPB, DNAJC21, CDC40, ABL1, CA2, APOE, CUBN, PROS1, COG1

Column: BJH-205-2450-s001.docx-0-DNASE1
Genes (85): IRAK1, GALC, MADD, MARS1, GUCY1A1, GNA14, DZIP1L, MAP2K1, LMBRD1, EFL1, FOCAD, IRF2BP2, FYB1, HPS3, ERBB3, FAS, LACC1, IFNG, HIRA, KRAS, ERCC6L2, IL6ST, DOCK6, MAGT1, IVD, KCNJ1, ITK, EPB42, FCGR2B, LARS2, DOCK2, HMOX1, HPS5, LBR, ESCO2, FIP1L1, HLCS, KIT, HLA-B, KIAA0319L, MED12, MGAT2, JAZF1, ELF4, FASLG, KMT2D, HLA-DRB1, FCGR3B, IRF5, ENPP1, IL7R, HEATR3, FCGR2C, FLT1, EOGT, MMAA, GBA1, HPS6, IFIH1, LSM11, IFNGR1, GNAS, HLA-DQB1, HSCB, EPHB2, MECP2, LRBA, ITGAM, FARS2, GIMAP5, KIF15, HMGCL, IRF8, LZTR1, IL10, LIPA, JAM2, IKZF5, LCK, HLA-DQA1, KARS1, KDM6A, KCNN4, FOXP3, ICOS

Column: BJH-205-2450-s001.docx-0-MMAB
Genes (87): RNASEH2C, NFKB1, PRF1, RPSA, POLRMT, PRIM1, RARA, MYORG, PEPD, RUNX1, RPS20, OSTM1, RPS14, NAA10, PCCA, MS4A1, OCLN, OCRL, RBPJ, NLRP3, NSUN2, PLAU, RFX5, RRAS, NBN, PSMB8, MTOR, PSMB4, MTHFD1, RPL8, RECQL, MMUT, NFKB2, PLOD3, MMACHC, RASA2, OTUD5, PSTPIP1, NHEJ1, PDCD1, NRAS, NOS3, PRDX1, PCCB, RPS15A, NUMA1, RAG1, POMP, RFXANK, RREB1, NPM1, RPL35, PMM2, PHGDH, NLRC4, PSMB9, RNASEH2B, PTPN22, RPL18, RRAS2, PKHD1, ZBTB16, PML, REL, RPL9, PNP, MVK, RYR1, RIT1, NABP1, MRAS, RFXAP, MYSM1, RAG2, PDGFRB, P4HA2, MOGS, RNASEH2A, PLEKHM1, PIGA, NIPBL, PXK, PSAP, PDGFB, PPIL1, MPIG6B, RASGRP1

Column: BJH-205-2450-s001.docx-0-SALL4
Genes (88): TNFRSF13C, SMARCAL1, UQCRFS1, SMC5, SLC39A7, TOM1, SKIC3, STING1, SLC46A1, SPP1, TBC1D24, SCN9A, SLC19A2, SRSF2, TNFSF11, USP18, SLC35A1, USB1, SH2D1A, SMPD1, ZAP70, TNFSF4, UBA1, XIAP, TYMS, SASH3, TGFB1, VPS45, SLF2, TET2, STOX1, TNFSF12, TLR7, SAMHD1, SPRED2, WDR1, SCN10A, STAT1, TPP2, TTC7A, UBE2L3, TMEM165, TBL1XR1, SP110, STAT3, SC5D, SOS1, WFS1, ZNFX1, THBD, SMARCD2, STAT4, STAT2, WIPF1, SLC7A7, TNIP1, SARS2, TRNT1, SKIC2, SLC20A2, TREX1, TFRC, SOCS1, UROS, SRP54, TNFRSF13B, UNC13D, SF3B1, SEC24C, SNX10, TNFAIP3, TCN2, SOS2, SCARB2, TLR8, TUBA8, TBXAS1, TCIRG1, SLC37A4, TALDO1, SCN11A, SAT1, TBX1, STT3B, UFD1, STAT5B, WARS2, XPR1

Column: BJH-205-2450-s001.docx-1-ABCB1
Genes (47): AP1S1, AP3B1, AP3D1, BCL11B, ANGPT1, C3, C1QC, ARPC1B, ADAM17, C8orf34, AICDA, ATP6AP1, C6, ADAR, BLNK, C7, BACH2, BLOC1S6, AK2, B2M, ANKZF1, C2, ALPI, C5, AIRE, BTK, C8B, BLM, ADA2, C1S, C1QB, ACTB, ANKRD26, BCL10, C8A, C8G, ADAMTS3, AP1S3, ATG16L1, ACD, APOL1, C1R, ACP5, C1QA, ACOD1, ADA, ARHGEF1

Column: BJH-205-2450-s001.docx-1-C9
Genes (47): CD8A, CFB, CARD9, CFHR2, CD55, CCBE1, CD40, CARD16, CFHR1, CD3D, CD3E, CFHR5, CORO1A, CFHR4, CD27, CIITA, CR2, CEBPE, CARD14, CD40LG, CDCA7, CD81, CASP8, CLCN7, CLPB, COL7A1, CD19, CD28, CARD11, CFH, CD79B, CARMIL2, CASP10, CD70, COG6, CIB1, CD3G, CFI, CFHR3, COPA, CD46, CFD, CFP, CD247, CD59, CD79A, CDC42

Column: BJH-205-2450-s001.docx-1-CSF2RA
Genes (47): DBR1, DCLRE1B, CTPS1, FADD, CSF3R, CTSC, CTLA4, EPG5, DNASE1L3, DCLRE1C, DOCK2, DEF6, CYBA, FCGR3A, EXTL3, CXCR4, ERCC6L2, F12, CTC1, CSF2RB, DNAJC21, DOCK8, FCGR3B, FAAP24, FAT4, ELANE, DTNBP1, FNIP1, CYBC1, DNASE1, ETV6, ERBIN, DPP9, FERMT3, DNASE2, FAS, EFL1, DNMT3B, EGFR, DUOX2, FCN3, CYBB, FERMT1, CYCS, FCHO1, FASLG, DKC1

Column: BJH-205-2450-s001.docx-1-FOXN1
Genes (45): IL10RB, HPS4, HYOU1, GIMAP6, IKBKG, IL17RC, HAVCR2, IL10, HPS5, GFI1, ICOSLG, IFNGR2, GATA2, IL12B, GINS1, IL17F, HPS6, HSPA1L, HPS1, IFIH1, IGLL1, IL12RB2, IL17RA, IKBKB, HELLS, FOXP3, CHD7, IFNGR1, ICOS, FPR1, IL10RA, G6PC3, IFNG, HMOX1, IKZF1, HPS3, IL17A, FYB1, GUCY2C, HS3ST6, IFNAR1, IFNAR2, HAX1, G6PD, IL12RB1

Column: BJH-205-2450-s001.docx-1-IL18BP
Genes (47): IRAK1, IL2RA, LIG1, JAK3, IL21R, IL21, IRF2BP2, ITGAM, IRF9, IRF4, IRF3, JAK1, IL23R, LYST, KDM6A, IL1RN, IL6R, IL6ST, LRBA, KNG1, IRGM, ISG15, IL6, IL22, INAVA, INO80, ITCH, LAMTOR2, IRF7, ITGB2, ITK, IL7, LCK, IL7R, KMT2A, KMT2D, IRF8, LIG4, IRAK4, LACC1, IL2RG, LPIN2, IL2RB, JAGN1, IRF5, LAT, IL36RN

Column: BJH-205-2450-s001.docx-1-MAGT1
Genes (47): MSN, MS4A1, OAS3, NFAT5, MAPK8, NCF2, NLRP3, NOS2, MVK, NFE2L2, NSMCE3, MYH9, NBN, NCKAP1L, MYOF, MALT1, MASP2, NOX1, NOD2, NFKB1, OAS2, MOGS, NCSTN, NBAS, MEFV, NLRP12, MYD88, MFAP5, NHEJ1, NFKB2, NHP2, MTHFD1, NLRP1, MSH6, NOP10, NPC1, MCM4, OAS1, NFKBIB, NFKBIA, NCF4, NCF1, MAP3K14, MYSM1, NLRC4, ORAI1, MRTFA

Column: BJH-205-2450-s001.docx-1-OSTM1
Genes (47): RBCK1, PSMB8, RAC2, POLR3E, PRDM1, PIK3CD, RAB27A, POLE, PLEKHM1, PSTPIP1, POLR3A, POLR3C, POLD2, PSMA3, PSMB9, POMP, PSENEN, RAG2, PRKDC, PNP, PRF1, REL, PTCRA, PTEN, PLG, PSMB4, POLD1, PARN, POLE2, PEPD, OTULIN, PRKCD, RASGRP1, PMS2, PSEN1, RANBP2, RAG1, PIK3CG, PSMG2, PGM3, PLCG2, PTPRC, POLA1, PLA2G4A, PIK3R1, PSMB10, POLR3F

Column: BJH-205-2450-s001.docx-1-RELA
Genes (43): RTEL1, SMARCAL1, SLC7A7, RELB, RFX5, SBDS, RPSA, RNASEH2A, SLC46A1, DCLRE1A, SLC6A20, SART3, SLC29A3, RFXANK, SAMD9, SNX10, SERPING1, SMARCD2, RHOH, RIPK1, RFXAP, RORC, SH3BP2, RNASEH2B, SEMA3E, SLC39A7, RNASEH2C, SLCO2A1, RNF186, SMURF1, SLC9A3, SH3KBP1, SEC61A1, SOCS4, SLC35C1, SLC37A4, SAMD9L, SKIC2, SH2D1A, SP110, RNF31, RNF168, SAMHD1

Column: BJH-205-2450-s001.docx-1-SPINK5
Genes (44): TCF3, STING1, STAT1, STN1, TAPBP, TLR9, TLR10, TNFAIP3, STAT2, STXBP3, TLR1, TAP2, TLR3, TFRC, STX11, TBK1, TICAM1, TMC6, SRC, TLR7, TCIRG1, TAP1, TLR5, TLR8, TERT, STAT5B, STIM1, TLR2, THBD, TINF2, TGFB1, STXBP2, TCN2, SRP54, STAT3, SRP72, TLR6, TBX1, STK4, TLR4, TIRAP, TMC8, TGFBR1, TGFBR2

Column: BJH-205-2450-s001.docx-1-TNFRSF11A
Genes (40): TPP2, USB1, WAS, WASF2, TNFRSF1A, TNFRSF4, XIAP, USP18, ZNFX1, TNFRSF13C, TTC7A, TNFSF15, UNC13D, VPS45, TNFSF13, WIPF1, TNFRSF9, TRIM22, TRAF3IP2, TPP1, SKIC3, TP53, UNC93B1, TREX1, TNFSF11, VPS13B, TRNT1, TOP2B, ZAP70, TNFRSF13B, TNFSF12, NCOR2, ZNF341, WDR1, UNC119, WRAP53, UNG, TYK2, TRAF3, ZBTB24
